Source: Rummagene, which extracts columns of genes from supplementary tables. Genes are given as human symbols even where the study used another organism, and not in the table's order.

Genes (933): PLPP5, HDGFL2, SH3PXD2B, HMGCS1, STAC, NAA40, EPHA8, ORC6, THSD7B, USF1, OTOR, IGF2BP3, POU3F3, CCDC14, PTX3, KLF11, HIRIP3, SEMA6C, TDRD3, PAPOLA, CCDC174, HNRNPK, MYT1, CASP6, THADA, EFNA2, GMEB1, SAMD1, DDX19B, NUSAP1, SRSF7, ZNF836, METAP2, SERBP1, IRF2BP2, CNPY4, DCAF15, PFN3, SRSF11, PRR11, MKRN3, HNRNPA1L2, LEMD1, ZBTB22, GPBP1, CEP55, DPYSL5, TIMELESS, EIF2B1, CD276, SLC44A5, VANGL2, U2AF1, CPAP, MSANTD2, IVNS1ABP, PDE10A, ZNF565, SPDL1, STK32B, COCH, VAV2, CIDEB, SMARCC1, TIGD1, RHNO1, CENPE, TBP, AKR1C1, KNL1, GORAB, KRABD4, ZNF287, KIF4A, DPEP1, KANSL1L, TTK, VPS37D, MLLT10, ACD, HJURP, NUF2, EZH2, MN1, STX2, EPHA3, CHMP6, CASP2, GNAI3, NONO, ZSCAN16, RIMKLB, FGFBP3, SEMA3F, ZNF527, PHF12, C4orf46, RCBTB2, NES, DRAXIN, NSUN3, FABP7, CNTLN, SETDB1, TCF3, RFC5, INTS15, ZNF30, MEIS2, BAX, CENPH, JPT2, RRM2, PIBF1, ST8SIA4, ZNF174, RTL8A, CCDC77, ARF6, ZNF428, EXO5, SH3GL1, ZNF346, DVL2, PPP2R3B, GTSE1, RFX1, VAT1, TAF1A, ZNF669, CREB3L4, ARVCF, ZNF682, TIA1, ST6GAL2, CAVIN4, DNAH10, POLE, MEX3D, CENPU, MYCN, AFG2B, CARMIL3, HNRNPAB, ZNF561, FBN3, RNASEH2A, LEMD2, MGAT2, POLR3D, CHEK1, LUC7L, MAML1, RUFY1, PLK3, CPNE1, MYCL, CADM1, PASK, RCC2, FAM111B, PEX1, FNDC11, UPF3B, NXN, SF3A1, STK38, SEL1L3, PXDN, CCDC137, NUP85, ASCC2, SHF, PRIM2, C22orf23, CDCA7, DDX55, TRIM28, DNAJB5, DNAAF5, FAAP100, MED23, ZNF181, REC8, NAP1L4, SIAH1, CIRBP, PLPPR1, POLR3C, ZNF766, ING1, ZNF256, CXXC4, WNT5B, JMJD6, RAI14, ENAH, CBX1, BRME1, FBXW8, SEMA4G, CHD7, NR2C1, CBFB, CCNL1, MCM7, FGD3, MED20, RFXAP, STT3A, LEO1, LBH, CDKAL1, ZBTB8A, CACFD1, PRPF39, ZNF124, TIFA, EEF2, PRRC1, MYD88, BTN3A1, PSMC3IP, GTF2H4, ZNF841, SH3BP2, PHF21B, LTB4R2, ELAVL1, RCC1, KIF18A, TUBB2B, ZNF16, IGSF9, RBM4, LPL, ZNF71, VEZF1, LSS, PTGIS, DTL, TSKU, INTS6L, DDX23, ZNF135, ARHGAP11A, ZNF319, IGFBPL1, E2F2, HNRNPA3, OFD1, H3-5, CNTFR, MIDN, DISP3, LRRC45, LRFN4, SRGAP1, ZNF17, ZNF789, NAT16, PPM1G, PRPF6, TTC27, SOCS2, NAGK, FARP1, PBK, ZNF484, POLA1, CKAP2L, PLEKHA7, GALNT2, DTD1, NME6, ZNF212, PA2G4, ZNF677, ACIN1, SRBD1, NDC80, ZC3HAV1L, CDC45, KLHL41, FHDC1, NOP58, MAZ, CTPS2, MMAA, ZBTB5, KLHL13, RNPEP, NT5C2, ZSCAN26, TTLL1, MASP1, SMC6, COG4, MCMBP, DNAJC9, KRABD2, ANP32A, ZNF90, PCDHB7, ZNF548, NUP160, NELFA, ZNF559, UGDH, CDK11A, DDX5, SBF2, CSK, ZNF618, VARS2, DAZAP1, ZNF880, VCF1, NTF3, PTK7, ZNF227, NKIRAS2, POU3F2, HARS2, SAMD14, TAL2, CDK1, NCAPG2, GRIP1, HNRNPU, NGFR, RNF146, CHTOP, BMF, BUB1B, RHOBTB1, SRSF6, FANCF, PATZ1, TRIP4, GNG4, ZNF34, DYRK2, PUM3, SAFB, TCTN2, ZNF154, TRMT13, SCGN, CDC25A, TAB1, LMBR1L, PHF14, SGO1, MFAP2, SKA1, SLC25A15, PRPF38A, MRGBP, SF3B4, WEE1, THOC1, ATF5, MPPED2, ZNF420, MKI67, SFPQ, AVPR1A, GMIP, CCDC88C, PCBP1, CELSR1, DPYSL3, SF3B2, DDX31, MUS81, BRF1, KCTD5, KIF2C, BAG6, ESS2, CTNNBL1, GAS2L3, HNRNPA1, RBM7, SUPT20H, HYCC1, FOXM1, SLA, AIM2, QNG1, ZNF3, SRSF4, UTP14A, ZNF85, PHC1, MORC2, SHB, METTL2B, IPO4, CCDC50, RCL1, EWSR1, SMARCAL1, NFIL3, FJX1, ZCCHC7, H1-10, ZNF821, YPEL1, SMIM15, UNK, PAFAH1B3, EBF4, LIMD1, LDAF1, ZNF562, FNBP4, OS9, JADE3, SINHCAF, RBM10, PTPN12, PGBD1, F2R, PPP4R1, DHX9, RND3, PDAP1, EOMES, JARID2, KLHL25, EPHB2, ZNF491, ZNF35, SEC61A1, NVL, RTF1, DCHS1, CBX8, THAP2, ZNF250, ZNF671, ODF2, IGFBP2, ZFP2, ZNF501, HDGF, NFE2L3, FBXO5, RBFA, DLST, SDK1, ISG20L2, ZNF532, KIF15, ZNF558, SART1, C2orf68, PRMT2, HNRNPH1, SLCO5A1, PBX4, PELP1, TIGD5, MARK3, BLOC1S4, C3orf62, CRLF3, SHISA2, KIF23, TOP2A, AKAP8L, ATF1, TOE1, IFT81, DSCC1, WNT11, TKTL1, DCX, HNRNPDL, ITPRIPL1, BUB3, ST8SIA2, FOXN4, ZNF709, ZNF20, ZNF620, MOB3A, XPA, CNTRL, ZSCAN2, PTPN2, TMEM131L, MAPK7, ADGRG2, BIRC5, C1orf56, NUP93, USP3, MXD3, PDE9A, ZNF146, CHST11, ZNF302, MTHFSD, SET, ZNF334, IGDCC4, KCTD15, SNCAIP, CSPP1, ZBED1, WDR20, FBXO30, UBE2R2, ZNF589, POLR1E, POLDIP3, AURKB, GEMIN5, SRRM5, HDAC3, SAFB2, RADIL, ZNF608, MPZL1, KIF26A, GOLM1, MTA1, SRRT, TMEM44, RTKN2, OSGEPL1, ASGR1, IDH1, SGO2, GCC1, ZNF502, TMSB15A, RBM4B, PRKAB1, ZNF852, EIF4B, SLC1A5, GINS1, NCAPH, BBS9, CENPK, RTL8B, ELF2, HBG2, VPS37B, ZNF22, PPP1R18, FAM184B, LINS1, MTPAP, PRPF3, ZSCAN21, VIPAS39, ZKSCAN7, SPC24, EPB41L4A, LMAN2L, PHETA2, ZNF195, TFIP11, TES, DLGAP5, ZNF143, LBR, ARAP3, TRMT10B, NCAPG, ASPM, POGLUT2, TDRP, VCAN, CBX2, PABPC1, MED22, CDCA8, PROK2, KNOP1, BUD13, FZR1, HEATR6, ZNF528, PIMREG, CDH3, CDC42EP3, HEATR3, PTMA, FRMD3, SMARCE1, KIF18B, ZNF77, ZNF266, E2F5, SOX12, DDX39B, CEP89, CLTCL1, BFAR, MMP15, EXD2, RBM39, SYNC, PURG, NELFCD, CSTF1, ACTR5, MARCHF3, SQLE, GTF2F1, NFYC, FBXO46, ALG9, EFL1, VPS51, POU3F4, NCKAP5, RBM28, DKC1, ZNF133, PCLAF, CTDP1, PDCL, UBIAD1, SMTN, EXOSC10, RBMX, NHSL1, TRIT1, PALMD, WDR5B, IQCB1, VASH2, LRRC3, MSI1, TFPI, SOX11, CNNM3, MTA2, CEP78, DONSON, CENPF, SSRP1, ASXL3, TLCD3A, TCF19, RAF1, NEUROG1, ZNF23, FUS, ARFGAP3, INTS9, LIMK2, MTHFD2, UCK2, ZNF274, S100PBP, THOC2, TRAF7, ALDH18A1, REXO4, SOWAHC, KNSTRN, TRA2A, KDM1B, MAP4K5, CENPA, LSM8, NUP54, TTC28, VHL, ZNF586, CTBP2, NSUN6, TTF1, CCNA2, LRRC37B, APOL4, FANCG, KCNK10, FBLIM1, FANCC, SVIL, ZBTB14, ZNF300, KIFC1, TSR1, WDR33, PMM2, ZNF419, RNF122, CCAR1, DLL1, OIP5, GART, PLK4, TRIM16, SPC25, ZNF311, TWNK, ZBTB9, CDCA3, ZNF354A, ZNF211, CA12, MTRFR, GNL2, STK10, MCM5, ANKRD53, DDX46, ARL9, PARD6G, MARCKSL1, IL17RD, TRIM26, RBM6, FTSJ3, UBXN2A, FAT4, GPR139, ZCCHC8, TNC, SIRT6, RAE1, MEIS1, CBS, MYC, GAL3ST4, TRIOBP, TIGD2, ZNF177, MYBL2, ZSWIM6, CCDC66, SPMIP5, ZNF454, CDCA2, CISH, NUP107, SPSB3, CDIN1, DMPK, REPS1, KMT2E, BLMH, SCN9A, CXorf38, ARMH3, IFRD1, ZNF273, MRFAP1L1, ZNF18, SUV39H2, SPSB4, TROAP, COLGALT1, NASP, UTP6, IGLON5, ARHGAP17, PES1, MAPRE1, IST1, CDH24, KIF20A, ZNF830, HMGXB4, CCDC97, YY1, RFLNB, GPC2, CECR2, MELK, AZU1, LMNB2, CNPPD1, ZNF232, PFKFB4, DHRS13, JHY, YBX1, IGF2BP2, ZSCAN9, BTG1, RBMX2, KCTD11, EHD1, LYAR, ACVR2A, UBE2I, SKA2, CCNB2, DBR1, ZC3H10, IQGAP2, TOR1B, ZNF649, SULT1E1, CD5L, ASF1B, EIF3B, PARP16, ZNF221, CSNK1E, ZNF7, MACROH2A2, PPP1R8, PHETA1, XKR8, CCDC112, HDAC7, ZNF333, ZNF114, ARMH4, HBG1, SNW1, CEP131, TSEN2, SOX4, ZNF793, PALM3, PRSS27, TBC1D14, NEO1, MPHOSPH10, UBE2C, ZBTB12, NHEJ1, HBEGF, THAP11, DLG5, RAD51, MCM10, CASP3, TFAP4, ZNF555, SNAI2, WDR19, RBBP6, XRCC1, EPB41, XPNPEP1, NOP56, HNRNPM, BRD1, THG1L, SOX5, MKS1, LOXL3, ZNF462, TPX2, TRAFD1, B4GALNT4, ZNF439, ZFP69, TSPAN2, GPSM1, H3-3B, DYNC1I2, SMTNL2, PLEKHG2, P3H4, CACNG4, ZNF615, FADD, POLD1, EEFSEC, EDC3, WDR76, TPM4, HNRNPR, CIP2A, RAB8A, AXIN1, HNRNPD, AAR2, KIRREL1, ZNF121, MVD, FBXO42, INTS4, MDM4, PIAS4, SWT1, KRT19, JUP, CNOT2, ZNF551, XRN2, TRH, GNB4, CDC42EP4, RAVER1, C17orf58, AKR1C2, BUB1, PRKX, ZNF354B, SERINC2, LOXL2, NTN3, PAXIP1, ZC3H18, EFNB1, CDCA4, ITPKC, DUSP18, SLC7A6OS, MMP11, PUS7L, CPXM1, HNRNPF, VPS16, CERS5, NCBP2, CDK5RAP2, METTL3, STC1, MIS18A, UIMC1, PPM1D, MRRF, AKT1, RPIA, TSPAN18, ADAMTS7
Column: 12031_2015_641_MOESM9_ESM.xls-Sheet1-Unnamed_54

Genes (209): GRM2, STK25, NPEPPS, RUSC2, PLK2, VAC14, STUM, ADSS2, FN3KRP, NUMBL, SSTR1, LNX1, RHOT1, NDUFS2, LDB2, SEH1L, ARX, PARG, RAD23B, ASH2L, ALDH1B1, C2CD4C, ZNF324, SREBF2, FERRY3, SLC6A15, C1orf115, KIFAP3, HS6ST1, SHANK2, AASDHPPT, ADCY1, CHGA, RPS6KL1, DDX41, RTN2, DBNDD1, UAP1, ACTN2, CIDEA, ABCF3, TMEM121B, SYT3, ASCL2, TAFA1, CAMK2G, INPP5F, GNAO1, PLXNA1, ENTREP2, ACTA1, TRUB1, MARK2, FBXO32, FAM78B, SLITRK5, PRRT2, SIAH2, ACTR3B, LRFN1, ZNF184, SP9, TADA1, WNK2, LRRC20, R3HDM2, LRFN2, CLIP3, CAMKV, RMI2, RTN4RL1, VSTM2L, IARS1, TECPR1, NEURL1B, LINGO1, OCRL, CCDC136, AGPAT1, TOMM70, DLX5, PSMD1, MRTFA, PRPH2, RTCB, FHIP1B, BEX4, MGRN1, MAP3K12, NUDT4B, CDH13, FAHD1, SLITRK4, LRPPRC, LRRC4C, ASPHD2, RTN4, GBA2, LRRC40, VPS50, USB1, DCAF4, SH3GL3, NRG3, PNMA5, ARL4D, IER5, PDHA1, CHRNA4, RNF121, R3HDM1, GNPTAB, KCNB2, DLX2, PDZD4, B3GALNT1, PRDM8, CDH10, TSPAN13, NEGR1, DLX1, MARK4, PRR16, PSMD2, RGS6, CACNB3, GPR27, ANKRD24, LHX6, NT5DC3, B4GALNT1, BCL2L1, DLGAP4, ADRA2A, HARS1, CNIH3, TSC22D1, PUDP, FOXK2, EXOC6, KCNG1, CELF5, PCDH8, ARPP21, C10orf88, UPRT, EMX1, SIN3B, GARNL3, IPO5, CACNA1B, TRPV6, BTBD10, SHISAL1, SSBP3, WBP11, GPR68, CELF6, QTMAN, MRPS27, TM6SF1, EPHB6, TPM1, YWHAZ, SLC30A9, ANKMY2, GNAZ, PREP, MTPN, NDN, MAFB, HIVEP3, CHSY3, PRRG3, STAU2, TBC1D25, PPEF1, APBA1, KCNQ3, NEURL4, MAMLD1, METAP1, LHFPL4, HS3ST4, ARMCX2, ERICH3, ZFYVE27, JAKMIP1, SYNGAP1, C9orf40, FAXC, RNF112, LMO4, KCNV1, ST6GALNAC5, TCEAL5, CDKN2D, ANKRD46, TMEM200A, USP43, CAPN5, NLRP2, KLHL29, RIMS4, CLPTM1L, AZIN1, OSTN, ZNF324B, RIPOR1
Column: 12031_2015_641_MOESM9_ESM.xls-Sheet1-Module28

Genes (218): RAD23B, IPO5, YWHAZ, DDX41, CAPN5, TMEM121B, CCN3, FN3KRP, PRDM8, GPR27, IER5, KCNB2, GPR68, DBNDD1, MTPN, NUDT4, TM6SF1, VAC14, LDB2, CHGA, IARS1, ARHGAP39, ADSS2, GRM2, INPP5F, ZNF584, ASPHD2, LRPPRC, RNF121, TSPAN13, NLRP2, ACTR3B, FERRY3, ALDH1B1, DLX5, PRRT2, PDHA1, PLPPR2, MRTFA, TOMM70, B4GALNT1, RUSC2, ANKRD46, CCDC136, SYNGAP1, LMO4, KCNQ3, CHSY3, NRG3, UPRT, ANKRD24, CELF5, METAP1, PLXNA1, TBC1D25, ADCY1, SLC6A15, GNPTAB, ACTA1, GNAO1, PSMD2, MAMLD1, TRUB1, TMEM200A, PRRG3, NEURL1B, CHRNA4, CELF6, AASDHPPT, RIMS4, EPHB6, GNAZ, SYT3, CDH10, SLC30A9, VSTM2L, ARL4D, LRFN2, KLHL29, CNIH3, NEGR1, OSTN, R3HDM1, DLGAP4, QTMAN, FAXC, SHISAL1, RPS6KL1, RHOT1, PRR16, RTN2, APBA1, PRPH2, TADA1, SREBF2, STK25, TSC22D1, ERICH3, GBA2, PCDH8, FAHD1, SHANK2, RMI2, NUMBL, MGRN1, TRPV6, USP43, KCNV1, ADRA2A, ABCF3, RNF112, ZFYVE27, CIDEA, B3GALNT1, PPEF1, JAKMIP1, MARK4, TMEM200C, ZNF324, NPEPPS, PSMD1, ENTREP2, RIPOR1, AGPAT1, ST6GALNAC5, CACNA1B, PNMA5, CDKN2D, LRRC20, TAFA1, SH3GL3, SP9, R3HDM2, SLITRK5, ZNF184, NDN, SIAH2, RTCB, HIVEP3, DCAF4, NDUFS2, C9orf40, DLX1, CDH13, VPS50, C1orf115, PDZD4, PUDP, CACNB3, HARS1, FHIP1B, PLK2, LRFN1, EXOC6, WBP11, FBXO32, C10orf88, MAP3K12, USB1, PET117, ASH2L, LHFPL4, ARX, SIN3B, RGS6, FAM78B, AZIN1, TCEAL5, C2CD4C, MRPS27, LRRC40, TECPR1, CAMKV, UBE2QL1, CAMK2G, BCL2L1, NEURL4, ASCL2, ARMCX2, MARK2, STUM, EMX1, CLIP3, BEX4, FOXK2, RTN4RL1, TPM1, WNK2, BEAN1, LNX1, DLX2, ACTN2, SLITRK4, ANKMY2, SEH1L, HS3ST4, STAU2, CMIP, LHX6, CLPTM1L, SSBP3, LINGO1, RTN4, ARPP21, BTBD10, KAT14, GARNL3, LRRC4C, KCNG1, OCRL, UAP1, PARG, MAFB, SSTR1, PREP, NT5DC3, HS6ST1, KIFAP3
Column: 12031_2015_641_MOESM9_ESM.xls-Sheet1-Unnamed_56

Genes (312): RAN, PLGRKT, FAM204A, DAW1, C1GALT1C1, PSMA5, RGS22, NME9, MTRES1, CCDC34, HSD17B11, PRPF18, FCER1G, GTF2B, TEX26, SRP19, BPNT1, STARD3NL, P2RY12, GGPS1, RNF139, UCHL3, FAM47E, RPL39L, EIF2S1, USP16, IMMP2L, MBIP, PPA1, LY86, FPR1, CD37, IDI1, FRA10AC1, GSTT2, F12, MTIF2, ROPN1L, ACTR6, IL13RA2, SMPDL3A, C8orf33, ARPC4, NOL7, PMCH, AIF1, ATIC, TXNDC9, SPA17, MPO, VPS29, LYRM7, CHMP5, GTF2H5, SH3YL1, MRPS35, SAMM50, WDSUB1, RPP40, SERPINA1, GPR183, SNRPA1, CD14, PBDC1, PSMD14, SNRNP27, CRABP2, ZMAT2, FAM181A, CFAP206, ZCRB1, DCUN1D5, GTF3C6, RPA2, CWC27, GTPBP10, TATDN1, ASB3, RABGGTB, IFT22, AK8, DTWD1, CETN3, MTERF3, TREM2, AOAH, CDC123, PIERCE1, MISO1, NRDC, BCHE, SLC35B3, ACTR10, RGS10, TRAPPC3, MRPL42, EAPP, TMEM69, GLRX3, TMEM107, FAM216A, MRPL9, PFDN4, PMPCB, KIF9, C8orf76, PACRG, EBAG9, SPESP1, DYNC2LI1, DAP3, ECD, ARPC2, ZNF706, ZBBX, RESP18, CCL2, COX7A2L, C1QBP, PEX3, PSMA4, CETN2, CALHM6, ZNF415, CIRSR, SS18L2, KLHDC2, SYF2, RPF2, ZNF622, C3AR1, HNMT, SNX14, C19orf38, DNAI7, MYL12B, LAPTM5, NUCB2, NME1, ZC3H15, MRPL1, VBP1, DRC12, TXNL1, NT5C3B, ORC4, HCK, UBE2A, ARPC3, BTG3, MS4A8, MIX23, DAP, NDUFAF5, ANAPC13, TCEAL9, GPR34, C1QC, SSBP1, COPS3, FBXO15, RSL24D1, RPF1, LLPH, FDPS, MRPS23, CCL14, TAF9, EFHC2, PSMA6, LCMT1, MPHOSPH6, GUCA1C, RPL26L1, AKAP14, SLC40A1, COX20, SELPLG, PFDN1, SLITRK2, XRCC4, ECHDC1, TYW5, EIF1B, FKBP3, CEP15, MANF, ST3GAL6, BNIP1, CTH, SPIN2B, NFYB, PTER, COPS4, PPHLN1, MED7, CRABP1, UBE2D2, CTSK, EIF2B3, ACYP1, SUMO1, CIBAR1, TBPL1, EEF2KMT, P2RY13, SPATA7, SDHAF4, CFAP299, CCDC181, HUS1, PSMB7, RWDD2A, C18orf21, TNNI3, ZMYND10, POLR1C, ENY2, C3, PSMA1, VDAC3, C6orf62, MCTS1, DRG1, TFDP2, RNASE6, ALOX5AP, ACAT1, UQCC6, DNAAF11, PLD4, BPGM, FARSB, PDCD5, FAM177A1, RCHY1, MTFMT, MED4, TRMT11, UBE2T, FBXO25, TRMT10C, PSMC1, IFI30, CFAP276, MMADHC, C11orf58, DYDC2, C1QA, S100A10, SHISAL2B, HACL1, RMP64, SUB1, CAMLG, NUP42, PRG2, TYROBP, LSM6, RRP36, CLTA, AP3S1, MBD4, NDUFC2, MORF4L1, ATG3, LGALS14, CFAP90, GLMN, MLF1, IFNGR2, DPM1, TBC1D7, DNAJC2, PSMC6, CTSS, LYRM1, DNAJC8, COMMD7, CEP20, FAM149B1, CDK7, ITGB2, TDRD7, SUGT1, RIIAD1, SPATA4, GTPBP8, PSME3IP1, TCEAL4, BLOC1S2, TMEM62, ACY3, BLVRA, UTP3, BATF, PPP1R1A, EFCAB10, TCEAL2, WBP4, DNAJB11, UTP4, TIPE3, DEFA3, FBXO22, CARTPT, COQ3, SRRD, KYAT3, LTV1, C1QB, SMIM8
Column: 12031_2015_641_MOESM9_ESM.xls-Sheet1-Module29

Genes (310): COMMD7, MPHOSPH6, FAM204A, TRAPPC3, GPR34, C1QC, SPATA7, COX20, TMEM69, ACTR6, PLD4, AOAH, EFCAB10, ACYP1, GSTT2, SS18L2, C3AR1, FARSB, GTF3C6, PFDN1, ORC4, SH3YL1, SNRPA1, COPS3, PBDC1, TDRD7, PPA1, CCL2, FAM47E, BCHE, RPP40, SLC40A1, GTPBP10, LLPH, SLC35B3, DTWD1, SREK1IP1, MTERF3, NDUFAF5, KLHDC2, ZNF415, HCK, FKBP3, MORF4L1, C19orf38, MBD4, TATDN1, RSL24D1, NME1, SEC11A, SYF2, CTSK, DNAAF11, RPL26L1, MYL12B, NT5C3B, SPATA4, IFT22, FAM181A, AK8, UQCC6, CTH, DPM1, C18orf21, AK6, F12, C1GALT1C1, GLMN, MMADHC, SUGT1, CETN2, GTPBP8, PMPCB, PRG2, COPS4, ACY3, RESP18, BPNT1, ARPC2, SUB1, RGS22, LGALS14, IMMP2L, MS4A8, AIF1, TXNL1, HACL1, TMEM231, PRPF18, ZBBX, AKAP14, GGPS1, NFYB, ECD, BTG3, HSD17B11, CCDC181, MED7, MIX23, MRPL1, CD14, FAM177A1, RCHY1, MTFMT, CFAP276, BNIP1, LCMT1, CLTA, ANAPC13, C1QA, TMEM232, TBPL1, PIERCE1, MLF1, CTSS, CRABP1, ENY2, CEP15, CD37, RGS10, C8orf76, CWC27, CCDC34, UTP4, NUCB2, DNAJB11, PFDN4, TREM2, EAPP, TNNI3, CETN3, MCTS1, CARTPT, COQ3, ECHDC1, ZMAT2, FBXO22, SSBP1, GUCA1C, MISO1, IFNGR2, AP3S1, MANF, SNRNP27, RIPPLY2, RPL39L, FCER1G, C6orf62, EBAG9, TCEAL9, CEBPZOS, HNMT, MPO, NUP42, PSMA6, TFDP2, SPA17, DYNC2LI1, MTIF2, TIPE3, COX7A2L, PSMD14, ARPC3, PSMC1, USP16, PLGRKT, P2RY12, WBP4, RPF2, ATIC, ST3GAL6, SMPDL3A, P2RY13, DAP, UBE2D2, CIRSR, EFHC2, CRABP2, PSMA1, BPGM, TRMT10C, NDUFC2, GLRX3, MTRES1, CHMP5, NOL7, EIF1B, UBE2T, XRCC4, DAP3, EIF2B3, LAPTM5, POLR1C, MRPL42, TEX26, CAMLG, MED4, NRDC, ATG3, SERPINA1, MBIP, FAM216A, SRP19, PEX3, TYROBP, SMIM8, CFAP299, MRPS23, RPA2, WDSUB1, DEFA3, ZCRB1, MRPL9, PSMA5, RRP36, ACTR10, PSMA4, VBP1, BATF, RNASE6, DCUN1D5, PTER, PSME3IP1, ACAT1, ZMYND10, CIBAR1, ZNF622, TMEM107, EIF2S1, ZNF706, PSMB7, IL13RA2, C1QB, MRPS35, VDAC3, RPF1, FAM149B1, DYDC2, FBXO25, LY86, EEF2KMT, SRRD, PMCH, RWDD2A, UTP3, FPR1, SELPLG, LYRM1, TYW5, SUMO1, FRA10AC1, GEMIN2, CDK7, C11orf58, TCEAL2, FBXO15, BLOC1S2, RMP64, LSM6, ALOX5AP, CEP20, NME9, ARPC4, RABGGTB, KYAT3, PSMC6, STARD3NL, DAW1, KIF9, RAN, RIIAD1, C1QBP, DNAJC2, GPR183, HUS1, PACRG, GTF2B, DNAI7, SDHAF4, RNF139, CFAP90, S100A10, ROPN1L, TMEM62, LYRM7, DNAJC8, IFI30, FDPS, DRG1, LTV1, SPIN2B, VPS29, IDI1, CDC123, UBE2A, PPP1R1A, UCHL3, TRMT11, C3, TCEAL4, ITGB2, PDCD5, C8orf33, TXNDC9, ZC3H15, BLVRA, CALHM6, SAMM50, PPHLN1, SNX14
Column: 12031_2015_641_MOESM9_ESM.xls-Sheet1-Unnamed_58

Genes (218): SPRED3, OSBP2, SLC6A8, TICAM1, FRMPD1, TRPC3, CES2, SPEG, SEZ6L2, ADRA1B, ZNF839, TMEM151A, SH2D3C, CDC42EP2, DVL1, SIRT3, TNK2, C1orf159, REXO1, DENND3, PURB, ADGRB2, ABCA2, SPRY4, KCND1, BIN1, TMEM8B, ATG16L2, MUL1, ZDHHC8, GDF10, PRXL2B, GIT1, RTN4R, AP2A1, OLFML2B, PDCD7, DUSP7, DMWD, CASKIN1, TAOK2, TNFAIP1, SPTB, PNPO, DBNL, FLYWCH1, STX1A, PITPNM2, PCDHGC5, FAM163B, FGF22, B3GAT1, P2RY11, CBX6, PHOSPHO1, PAQR4, CHST1, CSNK1G2, ADORA1, PCDH1, PER1, STAT6, PNPLA6, MBOAT7, MAFK, LARP6, KCNQ2, HDAC10, MFSD12, TMEM132E, FAM43B, SIRPB1, EEIG1, RNF220, RAB11FIP3, MYH7B, SLC35A2, RTN4RL2, GNL1, PLXND1, TARS2, GRID1, MAPK8IP2, TFE3, LMTK1, CHPF, LURAP1, HDAC5, MAPK8IP1, P4HA2, RCCD1, MAPK11, TSPOAP1, KLHL26, FAM187A, AGAP3, IPO13, DNAJB2, PPFIA3, SLC35E4, NACC1, TMEM86B, CCDC86, PPP1R9B, POLRMT, SLC27A4, SLC29A3, SNAI3, KRABD3, CCN2, ANAPC2, DOC2A, SLC25A42, DOHH, ATP1A3, ATP13A2, PALM, ACP2, TBC1D22A, CACNA1A, DUSP8, BEGAIN, FAM219A, VSTM2B, CACNG8, ADGRB1, MAP3K10, MMACHC, GAK, GRK2, IKBKG, ZNF503, PEDS1, ZSWIM9, FKRP, TIPE1, ADCK1, CHPF2, FBXO27, PMEPA1, CREB3L1, CCKBR, BCAR1, AMZ1, FAM78A, CYB5D2, KLHL21, FIBCD1, PKDCC, QSOX1, EIF4G1, PKNOX2, PPAN, PEX14, FZD5, VPS37C, SYT15, PUS1, SACK1H, CRTC1, DACT3, HSD17B1, CACNA1G, EPHB3, HGS, SESN2, ITPK1, AP5Z1, NCLN, CBARP, EPN3, C11orf24, SLIT3, APLP1, PPAN-P2RY11, VPS9D1, SEMA6B, ARHGDIA, EML2, KRTAP5-2, WRNIP1, RHOBTB2, EVI5L, DENND1A, D2HGDH, NECTIN1, CAPN15, CACNA1I, SGSM2, FOSL2, NEURL1, TMEM86A, CPLX2, SHC2, ASTN2, PLA2G6, NFIC, FAM50B, MLLT6, ZSCAN18, PIM3, PWWP2B, B3GNT9, CHD5, PDGFA, GALNT18, ACSF3, EXOSC6, TKFC, SPRED2, PLEC, ZBTB7C, RELT, NSMF, AGPAT4, INF2, ETV5, MAP7D1
Column: 12031_2015_641_MOESM9_ESM.xls-Sheet1-Module30

Genes (217): SACK1H, MAPK11, BIN1, HDAC5, FGF22, CYB5D2, PALM, SEZ6L2, CACNA1G, CREB3L1, TMEM151A, CHPF2, ACSF3, FRMPD1, SLC29A3, SEMA6B, FLYWCH1, AP2A1, MMACHC, CASKIN1, SLC35A2, NEURL1, C1orf159, PEX14, TARS2, TICAM1, GRK2, CBARP, TMEM86A, GALNT18, MAPK8IP2, PPAN, DOHH, GRID1, FIBCD1, PDGFA, CACNA1A, MUL1, SPRED2, KRABD3, EML2, DENND1A, GAK, TNFAIP1, ARHGDIA, FAM50B, SESN2, ETV5, DENND3, QSOX1, PNPO, ADCK1, B3GNT9, HGS, ATP13A2, EVI5L, STX1A, TNK2, INF2, REXO1, FAM43B, OSBP2, PCDHGA2, CDC42EP2, DVL1, KLHL26, TMEM8B, SHC2, RCCD1, PITPNM2, KRTAP5-2, DNAJB2, CAPN15, PURB, PNPLA6, KCNQ2, SIRPB1, CPLX2, CCKBR, TIPE1, WRNIP1, ATG16L2, VPS9D1, DMWD, ADGRB1, CHD5, TBC1D22A, PPP1R9B, FAM219A, TMEM86B, MAP7D1, RTN4R, APLP1, FBXO27, PPFIA3, B3GAT1, ZNF503, SPRED3, SIRT3, HDAC10, DACT3, PDCD7, MYH7B, NACC1, SNAI3, GIT1, PRXL2B, TFE3, ACP2, DBNL, TSPOAP1, ABCA2, FOSL2, PPAN-P2RY11, EEIG1, MAPK8IP1, EIF4G1, OLFML2B, AGAP3, SLC35E4, SLC27A4, PLEC, PKNOX2, CSNK1G2, TMEM132E, RHOBTB2, PLA2G6, SYT15, KCND1, SPEG, SGSM2, PER1, P4HA2, FZD5, SPRY4, TKFC, ATP1A3, RAB11FIP3, ZSWIM9, POLRMT, EXOSC6, GNL1, D2HGDH, FAM187A, MAP3K10, DUSP7, PIM3, DUSP8, ZNF839, TRPC3, NECTIN1, AP5Z1, CACNA1I, P2RY11, SLC25A42, ANAPC2, CCN2, SHISA7, MAFK, VPS37C, AGPAT4, FAM163B, CBX6, SLC6A8, RTN4RL2, BEGAIN, CCDC86, ADRA1B, PHOSPHO1, PCDH1, C11orf24, DOC2A, PEDS1, ZBTB7C, ADORA1, FAM78A, RNF220, NFIC, TAOK2, CRTC1, VSTM2B, MFSD12, LMTK1, ZSCAN18, AJM1, PWWP2B, CHST1, CES2, HSD17B1, ZDHHC8, LURAP1, ASTN2, EPN3, ADGRB2, FKRP, NSMF, CACNG8, AMZ1, STAT6, PLXND1, PMEPA1, EPHB3, KLHL21, CHPF, BCAR1, PKDCC, RELT, PUS1, IPO13, SPTB, PAQR4, SLIT3, NCLN, LARP6, ITPK1, SH2D3C, MBOAT7
Column: 12031_2015_641_MOESM9_ESM.xls-Sheet1-Unnamed_60

Genes (467): PLXNA2, DNAJC13, ZBTB38, BRD4, RPAP1, CASTOR2, EAF1, RABGAP1L, ZNF800, SLC35A3, ANKRD12, OSR1, VCPIP1, CYP1B1, PRKAA2, ERBB4, ZBTB43, SHPRH, GOLGA5, NF1, LDLRAD4, RIF1, FBXO28, PSD3, TMF1, LRRFIP1, TRIP12, TNFAIP2, RAD50, TMCC2, NUB1, ZFX, PICALM, FRMD4B, NTN4, RBM15, DDX51, HECTD1, NCOA2, RNASEH1, FAM107B, KLHL24, ZNF189, UBE2H, TARDBP, INSIG1, SETD7, BAHD1, ABI3BP, CBL, OTUD3, AGAP1, ELL, ZNF529, USP35, MTDH, CUL9, MVB12B, CTIF, ABHD2, STK4, CAND2, PAFAH1B2, TFCP2, TRIM33, FCHO1, RASSF2, RBBP5, DOCK9, SKI, ZKSCAN8, BCR, RPS6KB1, MEGF9, MGAT3, TRIP11, RAB3GAP2, EEA1, EGFL6, KIAA0232, MXD1, SNX29, KLHL11, GAPVD1, BAG5, ZBTB44, SLC38A7, ZFP14, TMEM64, RNF20, PDE12, TRIM2, NACAD, LYST, CRIM1, EIF4H, ETV3, ANKIB1, ITIH2, MNT, SLCO2A1, ERCC6L2, GSE1, ZSCAN29, MAGI2, TTBK1, FRS2, MEGF8, MROH1, SBF1, EIF2AK2, SLC5A5, RNF44, MINDY2, KLHL42, CBFA2T2, WFIKKN2, SPTBN2, RNF168, ZNF451, FAM124A, ARRB1, PHC3, DNM3, PHF20L1, RANBP2, SCD5, SON, EXOC6B, OGN, ARHGAP21, RNF169, SLF2, SLC33A1, USP38, PAG1, PUM2, EDEM3, PTPRD, LYVE1, SNX30, RBAK, ZNF264, ZBTB11, CIC, ARHGAP1, BCL6, MON2, TRIM68, TMED8, SAV1, ATP11B, RCAN1, PDZD2, PTPN13, LIN54, ISLR, PIK3C3, BMP5, PIAS1, SENP5, GRIPAP1, HERC4, TMEM245, PPP4R2, IGHMBP2, NLGN2, HIPK3, HECA, CLCN3, UTP14C, MGAT5, BPNT2, ZBTB21, PCDHB4, ZNF780A, LTN1, UNC5C, FOXP4, ARFGAP1, RAB29, NAA15, CACUL1, TMTC4, BOD1L1, CPEB4, ABL1, TMOD2, XYLT1, DENND5B, POLG, GOLGA4, SLC5A3, KATNAL1, HOOK3, FBXL18, DSCAM, PALM2AKAP2, FNIP2, KLHL3, CYTH3, LRP6, KPNA1, EXOC8, PIGM, WDFY1, ASTN1, ARK2N, HIP1, MIA3, INTS1, PDE4DIP, ROR2, SMURF1, MIS18BP1, ARID4A, USP30, MPP2, ESYT2, SLC26A2, TRPM3, ZNF518A, IFT70A, CDK19, TXLNG, SH2B3, APBB2, CEMIP2, ZNF707, CLPX, PRICKLE2, CLIP1, SCARA5, TULP4, ZNF335, DDI2, SERINC5, MTCL1, SPAG9, CPD, ATRN, ALDH1A2, LIMCH1, RERE, FNIP1, ADGRL1, ABCA3, FAF2, DIPK2A, CDV3, ARID5B, NEFM, PTPRK, CCDC88A, KIF1B, RBSN, SLK, ELK4, TENT5C, ABLIM1, APLNR, CEP350, NAB1, MDM2, UBXN7, RALGAPB, ZNF37A, SLC11A2, SPTBN1, MIB1, CABIN1, AFF4, ZDHHC17, AARS2, SERTAD2, PRRC2B, ANKRD27, DHFR2, GCNT1, SRF, MED15, KMT5A, ZFP91, MCF2L, SETX, SIPA1L3, DIP2B, MYBBP1A, BRD10, LUM, AGO2, SEL1L, RAB30, LRRC58, DNAJC10, PCYT1B, CREBRF, HELZ, PPFIBP1, JMY, ZKSCAN1, BDP1, PCNX1, FAM168B, SLC7A1, CLCN4, SLC12A6, TBC1D4, ASAP2, TRIB1, WDR35, KPNA6, UVRAG, CSGALNACT1, FUT9, TM9SF3, CRKL, TRAF5, YOD1, OSBP, SNX27, ATG2B, BRAF, PLEKHG5, TASOR, SH3KBP1, CHD6, AMOTL1, ANKRD28, NCOR1, SESTD1, HIPK1, USP13, GMCL1, PHIP, GPATCH2, FTO, F13A1, ADAR, NHLRC2, ANKRD17, SLC6A20, NFIB, BLTP1, OTULIN, KIAA1958, KDM7A, ROCK2, PPP6R2, CSNK1D, SEC63, C7, SLC71A1, TOR1AIP2, RPS6KA5, SMC2, USP9X, KREMEN1, SLC16A12, SOS2, MTHFR, ASPN, SMARCA2, COL5A2, ZNF471, RAI1, FMNL2, PPM1L, SLC47A1, GNS, STOX2, BMPR2, ATRX, RICTOR, SMAD5, DIXDC1, GPATCH2L, ATXN2, MMP16, PEX5, VTI1A, FMOD, INTS6, ACSL1, KSR1, UBE4A, OTUD4, UBR1, ZNF275, FBXL14, SUSD6, FAM171A1, TMEM132B, NDNF, USF3, FCER2, RLIM, TMEM170B, EMC1, NEK4, GPR107, RNFT2, SEMA6D, PDZD8, CEMIP, RTL5, LRSAM1, ADD1, CDC42BPA, ASH1L, ZC3H7B, ZC3H12C, CNOT6L, PPP1R15B, FOXN2, FOXN3, ZC3H6, HIF1AN, AGFG1, KDM3A, LCOR, AP3D1, ZEB2, HSPA4, GNA11, BRWD1, SLC13A4, POSTN, SHROOM3, SOCS4, SLC38A2, FRYL, ZNF24, ARFGEF1, THSD7A, ZNF721, HMBOX1, WAPL, BRSK2, PPM1F, LARP4, XIAP, RFC1, ADAT1, KCTD10, RORB, RC3H1, WWP2, NF2, GOLGB1, DAB2IP, SERPIND1, SLC22A8, ANK3, USP37, COL6A3, MYO9A, FBXO45, BRAP, MECP2, COL15A1, TBL1XR1, POGK, CTNND2, BICD1, HIVEP1, CDYL2
Column: 12031_2015_641_MOESM9_ESM.xls-Sheet1-Module31

Genes (471): SOS2, ZBTB38, SPAG9, TMED8, SNX29, LCOR, GSE1, IFT70A, INTS6, FRMD4B, SON, ZBTB43, F13A1, USP37, SERTAD2, BLTP1, TENT5C, CREBRF, TMEM245, TMCC2, MCF2L, MEGF9, ZNF264, SMARCA2, PPM1L, GOLGA5, LIN54, WDR35, USP38, GOLGA4, PPP1R15B, TULP4, SEC63, VTI1A, MIS18BP1, PRKAA2, BCR, RLIM, MROH1, CPD, KSR1, CCDC88A, TMEM132B, SLC38A2, POSTN, USF3, PHIP, CDC42BPB, SLC16A12, SLF2, CSGALNACT1, ZNF529, UBE2H, FAF2, SERINC5, UBE4A, CLIP1, DDI2, TRIP11, BCL6, CEMIP, HIPK1, ERCC6L2, WDFY1, FUT9, SLC12A6, GPATCH2L, ZNF721, FBXO45, SAV1, SETD7, PLEKHG5, FNIP2, PHC3, TRIM68, TRAF5, TRPM3, MYBBP1A, ASTN1, MXD1, KIF1B, ATP11B, DNAJC13, SEL1L, PDZD8, WWP2, ERBB4, AGO2, NACAD, TRIP12, SHROOM3, BICD1, PCNX1, TMF1, AARS2, KREMEN1, PDZD2, ZFX, CBFA2T2, SEMA6D, KIAA1958, ZEB2, RPS6KB1, GCNT1, CRIM1, ARK2N, CDC42BPA, ABL1, ZKSCAN1, SLC22A8, ZC3H7B, ATRX, CDV3, PALS2, SNX30, CLCN3, FNIP1, ZNF800, FOXN2, TMTC4, BDP1, FRS2, SLC47A1, ZNF335, WAPL, FRYL, NCOA2, HECA, HIPK3, CNOT6L, DNAJC10, PIGM, RNF168, ANKRD28, CUL9, COL5A2, ANKRD27, ETV3, ZNF736, KLHL3, GAPVD1, PICALM, ARFGEF1, MECP2, LIMCH1, OGN, NEK4, XYLT1, HOOK3, RAB3GAP2, UNC5C, TMEM170B, SMC2, ZBTB11, CPEB4, RERE, GPATCH2, SMAD5, HMBOX1, ADD1, PALM2AKAP2, ARHGAP1, SCARA5, NF1, OTUD3, SOCS4, KDM3A, IGHMBP2, RPS6KA5, MGAT5, GNA11, SPTBN2, EGFL6, RBBP5, MED15, SENP5, RNF20, CYP1B1, USP13, LYVE1, PAFAH1B2, NCOR1, RIF1, KLHL24, FAM107B, EXOC8, MTHFR, PEX5, HERC4, ZC3H6, TBL1XR1, PTPN13, ATXN2, LYST, GOLGB1, PSD3, PLXNA2, AGAP1, PPM1F, UBR1, FAM124A, COL6A3, INSIG1, XIAP, DENND5B, AGFG1, RC3H1, BMPR2, LARP4, VCPIP1, PWWP3A, ARID5B, INTS1, OSBP, KLHL11, ARID4A, ARRB1, FMOD, ANKRD17, ABHD2, FOXN3, BAG5, KPNA1, HIF1AN, RNFT2, EMC1, MINDY2, CTNND2, ESYT2, MMP16, CHD6, ASH1L, EAF1, SERPIND1, TXLNG, EIF4H, MARCHF8, KDM7A, ELK4, ANK3, GPR107, RTL5, RABGAP1L, RAI1, POLG, CCP110, TARDBP, COL15A1, STK4, YOD1, AMOTL1, ZNF189, PPP6R2, ZKSCAN8, UBXN7, FAM168B, LRRFIP1, SH2B3, CDYL2, FCHO1, ELL, ZBTB21, SRF, NEFM, BOD1L1, BRWD1, TRIB1, RBAK, MEGF8, TM9SF3, ISLR, ARFGAP1, RBM15, NLGN2, SLC38A7, CBL, TOR1AIP2, ROR2, CEMIP2, PUM2, GMCL1, PCDHB4, TRIM2, SPTBN1, RBSN, PCYT1B, CLCN4, BRSK2, DNM3, SLC5A5, HIVEP1, NAA15, RPAP1, APBB2, FAM171A1, PAG1, ACSL1, ZFP91, ALDH1A2, CACUL1, DIPK2A, CEP350, SNX27, TASOR, RCAN1, ADGRL1, RORB, ZC3H12C, PIK3C3, MVB12B, MIB1, SLC33A1, PTPRD, WFIKKN2, MAGI2, PPFIBP1, SBF1, TMOD2, AFF4, HSPA4, NFIB, MIA3, ZNF37A, BPNT2, FCER2, KIAA0232, FTO, CAND2, RICTOR, ZNF24, ZNF471, FBXL14, ASAP2, CIC, HECTD1, RASSF2, RNF44, SLC5A3, KLHL42, MGAT3, TFCP2, ZNF518A, TNFAIP2, CSNK1D, DAB2IP, PDE4DIP, MTCL1, ATG2B, SLC13A4, POGK, NF2, TBC1D4, AP3D1, RAB29, SLC11A2, PIAS1, DDX51, ZNF275, ZNF451, TRIM33, ZNF707, ZFP14, LTN1, LRSAM1, ASPN, ABI3BP, NHLRC2, FBXL18, PHF20L1, ZBTB44, ANO4, SCD5, TTBK1, GRIPAP1, LRRC58, NAB1, EXOC6B, FOXP4, DIP2B, MDM2, GNS, ZDHHC17, HELZ, RNASEH1, SIPA1L3, USP9X, UVRAG, ADAT1, CRKL, SUSD6, RNF169, SESTD1, OTULIN, NDNF, BRAP, ROCK2, EDEM3, PTPRK, CTIF, KCTD10, USP35, CDK19, ITIH2, OTUD4, OSR1, SLC7A1, SLC6A20, ZSCAN29, SLC35A3, MYO9A, BRD4, FBXO28, DOCK9, PPP4R2, LDLRAD4, BRAF, USP30, MPP2, STOX2, EIF2AK2, JMY, ADAR, MTDH, BRD10, SETX, DHFR2, APLNR, EEA1, NUB1, RAD50, KPNA6, RALGAPB, ARHGAP21, SLC26A2, C7, LRP6, RANBP2, DIXDC1, CYTH3, ANKRD12, TMEM64, SH3KBP1, BAHD1, ZNF780A, BMP5, KMT5A, THSD7A, RAB30, SLC71A1, ABLIM1, DSCAM, MNT, ATRN, FMNL2, PRICKLE2, SMURF1, CLPX, KATNAL1, SHPRH, PDE12, LUM, ABCA3, HIP1, ANKIB1, SLK, MON2, SKI, NTN4, CABIN1, SLCO2A1, RFC1
Column: 12031_2015_641_MOESM9_ESM.xls-Sheet1-Unnamed_62

Paper: PMC4644211 (part 10 of 11)
